Paper: PMC4363646
Source: Rummagene, which extracts columns of genes from supplementary tables. Genes are given as human symbols even where the study used another organism, and not in the table's order.

Column: ECAM2015-321091.pdf-1-Unnamed_1
Genes (5): CYP2D6, CYP3A4, CYP2B6, CYP2C9, CYP2C19
